Source: Rummagene, which extracts columns of genes from supplementary tables. Genes are given as human symbols even where the study used another organism, and not in the table's order.

Genes (10): MAP2, TNNI3, NGF, NPPB, GAPDH, NPPA, FN1, NTRK1, NKX2-5, COL1A1
Column: ADHM-14-0.nxml-Table_1-Gene_symbol

Paper: PMC11973943
